Paper: PMC6286696
Source: Rummagene, which extracts columns of genes from supplementary tables. Genes are given as human symbols even where the study used another organism, and not in the table's order.

Column: 41435_2018_34_MOESM1_ESM.docx-3-Gene_Name
Caption: lack of batch effect (described in Methods), 79,405 genetic variants had minor allele frequencies >**1**  Supplemental materials compiled
Genes (35): A3GALT2, ADGRB2, AK2, ATP5IF1, BSDC1, CCDC28B, COL16A1, CSMD2, DCDC2B, DNAJC8, EIF3I, EPB41, FABP3, FAM167B, FAM229A, FNDC5, GMEB1, HCRTR1, HDAC1, HMGB4, HPCA, IQCC, KHDRBS1, KPNA6, LAPTM5, LCK, MARCKSL1, MATN1, MECR, MED18, NHSL3, NKAIN1, OPRD1, PEF1, PHACTR4

Column: 41435_2018_34_MOESM1_ESM.docx-3-Gene_Name_1
Caption: lack of batch effect (described in Methods), 79,405 genetic variants had minor allele frequencies >**1**  Supplemental materials compiled
Genes (35): PHC2, PTAFR, PTP4A2, PTPRU, PUM1, RAB42, RBBP4, RCC1, RNF19B, S100PBP, SDC3, SERINC2, SESN2, SNRNP40, SPOCD1, SRSF4, SYNC, TAF12, TINAGL1, TMEM200B, TMEM234, TMEM39B, TMEM54, TRIM62, TRNAU1AP, TSLIG1, TSSK3, TXLNA, YARS1, YTHDF2, ZBTB8A, ZBTB8B, ZCCHC17, ZNF362, ZSCAN20

Column: 41435_2018_Article_34.nxml--Disease
Caption: The 16p1**3**  Other immune-associated disease with a 16p13 genetic risk locusaT1DMSPBCSLEAHFAAADJIACELPSO
Genes (6): CEL, DLAT, F8, MTR, PIPOX, TEAD1
